Paper: PMC8479184
Source: Rummagene, which extracts columns of genes from supplementary tables. Genes are given as human symbols even where the study used another organism, and not in the table's order.

Column: fonc-11-714267.nxml--Gene
Caption: In addition, we identified 44 m6A phenotype-associated DEGs. **Table 1**  Univariate Cox regression analysis of differential genes in bladder cancerTNFRSF21SCNN1GKRT7STX2DNAJB5TNFAIP8L3CRTAC1ALDH1L1ATOH8KLHL3ATP1A4SHHRBL1MPPED2KIFC1CDKN3RRM2SBSNNEIL3TPM3
Genes (20): ALDH1L1 ATOH8 ATP1A4 CDKN3 CRTAC1 DNAJB5 KIFC1 KLHL3 KRT7 MPPED2 NEIL3 RBL1 RRM2 SBSN SCNN1G SHH STX2 TIPE3 TNFRSF21 TPM3
